Source: Rummagene, which extracts columns of genes from supplementary tables. Genes are given as human symbols even where the study used another organism, and not in the table's order.

Genes (2024): NPR2, CFAP20DC, SLC23A3, POLR2M, BOK, LYPLAL1, PLXNA4, FERMT3, SPTB, CES4A, KLF15, EPHA1, IL6, STEAP1, DTNA, KCNIP1, ELFN2, CELF2, SLC36A1, PTRHD1, C5orf34, RTP4, MMP15, C1S, EEF1E1, ASIC2, ALOXE3, HEBP2, FBLN7, RNF126, H2BC5, GGT1, NYNRIN, CTAGE6, KDM3A, DDIT4, RAP2A, HEMK1, HDAC11, HOXB8, INSIG2, CX3CL1, EIF2AK2, ALOX12B, ADAR, KBTBD8, SMIM43, EPHA3, TMEM121, TMEM170B, SMIM24, PAM, ANKS6, CD109, PSCA, TMEM97, SNAI1, UNC93B1, MRPS10, FAM13A, H4C16, PCP4L1, TAP2, GBP2, SLCO2B1, CELSR2, STYXL1, TMEM25, ADAMTSL1, BPNT2, QPCTL, ACTRT3, FZD9, LIMD1, KANTR, STXBP4, GCHFR, RASSF4, STK39, CAT, SPICE1, ANO8, TPD52, CPNE5, GAD1, NPPB, CTDSP1, ZNF577, OLFML3, RNASEH2C, MTHFD2, SMC2, NPAS2, PLSCR1, MIMS1, PPP1R16A, SLC25A4, AADAC, BEST3, DGLUCY, DPYSL4, TNK1, MMP11, NSG1, RNF19B, FUT8, ING2, MPZL2, HERC5, MLIP, CYP27C1, DOCK10, HENMT1, NT5C, LMLN, IFT70A, ARHGAP4, UNC119B, NTN3, ZDBF2, TBC1D9B, CYB5D1, LY96, ANKRD42, WDR45B, EPSTI1, CLEC3B, DNAH11, DHX32, UBXN10, HSH2D, GDPD5, ANKRD44, ARMC9, GBP1, FAM117B, SPOCD1, SAMHD1, C2CD4A, PROCR, TCP11L2, SLC20A2, CDH2, CD22, BCL2L13, SLC7A14, FKBP1B, ITGA2, HCRTR1, TMEM9, IFIT2, ORAI3, BPHL, NAPA, CYREN, RPS10, SFMBT2, ATXN7, VLDLR, ZNF185, ZMAT4, ANK2, CIDEA, C1QL3, CHST11, GDF7, RPH3AL, TMEM200A, KYNU, HOXA3, HELZ2, PRKAA2, MYCBPAP, RNASEL, GPR160, MST1, ACOT4, RAB38, C14orf132, HTN1, KDM4B, ARID3A, TESK1, GBX1, ABCB6, SORL1, PIGA, ZC3HAV1L, PSPH, HOMER1, VEGFB, NAALADL1, SLC2A13, B4GALT7, SEPTIN4, ADGRG4, EEFSEC, CABP1, KLF5, ANGPTL4, CD274, WNT11, PABPC1L, KLHL31, GFPT2, ANKRD45, DGCR6, SLC7A10, WSCD1, SRGN, P4HA1, ALKBH5, PLOD1, NOG, TF, UBA7, VIP, SLC6A17, LOXL1, CARHSP1, ISYNA1, NGF, PAPPA2, RRAGC, PFKL, GNAZ, CREB5, SEMA5A, SP110, IFI35, IL7R, HIRA, L1CAM, IL2RG, RGL3, WNT1, FAM20C, IZUMO4, ISG20, LRRC71, SH2D2A, SIGLEC15, CXorf38, GRIN1, CCDC8, INSYN1, AEN, CRABP2, LHPP, FAM217B, NDUFA2, EVA1B, SERF2, GALC, MUC4, GLG1, ARHGEF37, IGDCC4, IGLON5, MECOM, SPNS3, TCP11L1, GPR183, NPAS3, APOBEC3F, ZNF773, DNAJC25, SAMD9L, UMAD1, LOXL2, ESRP2, POPDC3, NRN1, SLC6A9, CYTL1, LIPG, CYGB, ANKRD65, CXCL6, HTR5A, FANK1, RUNDC1, SLC2A10, KCNH3, NANOS3, ELMO3, LRFN1, PDZD7, ULBP2, FGF23, MFSD12, PLA2G4A, PBX3, GPR142, EPHB1, TMEM158, TRAF1, SDK2, RIMKLA, JADE2, NOTCH3, KDM4C, SLC22A4, EFR3A, TENT5A, GIN1, ADCY8, ATG9B, PTH1R, TUBB2B, NTNG2, PTGER1, ENDOG, SMO, BMP4, PAX8, ACOT11, XAF1, ZC3H6, APLN, TMEM108, GJA3, TLR3, SFRP1, LGMN, HSF4, OCEL1, C20orf204, RRAGD, HOXA4, DARS1, AKAP7, EHD2, SFXN1, IL34, LRRC10B, NEGR1, PAQR8, ITGB2, GPR157, BRIP1, NANOS1, MAZ, DDX41, HDHD5, PSAT1, NCAM1, GJC2, CCSAP, DOLPP1, MINDY1, CTSF, RGS10, TLE6, EFR3B, CPNE8, NDN, HPCA, CIMAP1B, SYT17, CALHM6, ENO2, SEMA4B, CDKN2D, AGAP1, IDO1, UQCC3, ZP1, DDX60L, CNP, ARPP21, KLF10, SLC29A4, SCD, HDX, TNFRSF9, GRIN2D, ABCA7, HSPA4, MARVELD2, RYR1, PDE4C, SKIDA1, TMEM267, LDLRAD2, YARS1, ARHGAP25, SNTB1, IBA57, KAT6B, OAS2, ZFP82, ODAD3, LRRC75B, PIM2, PFKFB4, COCH, PRELID2, JAKMIP1, MLLT3, MYOZ2, TFB2M, D2HGDH, CA13, HOXA11, ATG16L2, TRIM5, CLDN1, FIGNL2, MX1, BIRC3, CAMK2N2, KBTBD11, CA5B, CSF3, ADGRG6, CSAD, ADAMTS3, AKNA, MXRA7, COL22A1, KCNN4, COL7A1, HDAC9, ITPKA, APOL1, PARP8, SLC2A3, GNRH1, CABIN1, VEGFA, PPAN, KDM5B, C3orf70, NFIX, RORA, HOXD11, ICAM5, FCHO1, PSMA2, ZNF385A, PCYT1B, THEMIS2, MAP6, GDNF, POFUT4, PI4K2B, ATP2A3, GEMIN7, CDIP1, NEO1, CHAC2, P4HA2, VNN1, APOL3, CASP1, SLC15A3, HOMER2, CD300A, EEF1AKMT3, LINS1, GBP4, PPME1, PRR7, GALNT18, DUSP9, LINGO3, HES1, RNF215, PROX2, CYSTM1, DSP, CST6, WNT10B, TSPEAR, CCDC24, GPAT2, MOB3A, NDNF, SPSB2, PARP11, CFAP251, MYO5C, CATSPERE, HSPBAP1, AKR1C1, PTGS1, PITPNM3, CACNG6, BEND6, ATP5ME, GPR180, PROCA1, HOXD9, DENND1B, SEMA3F, KCTD16, FAM89A, HILPDA, KLHL35, FGF11, CNIH3, GAL, ADRB3, STC1, CBFA2T3, TRMT13, MN1, SLC7A2, H6PD, ARRDC2, SLC16A3, CRACR2B, METTL26, MCF2L, UBAP1L, TENT4A, NUDT22, ST6GALNAC6, C17orf58, OVOL1, GLI3, WDR12, ASPNAT, SAMD1, FZD3, USP37, AP1AR, EPHX3, SNX21, MEIS2, KDM1B, ANKRD36B, NRG1, PLAGL1, AGPAT5, CYP2S1, CHORDC1, NAV3, VWA1, RASSF7, BEGAIN, PRDX1, TMEM223, PCDHGA8, SERINC2, APBB3, MAP1A, VCAN, APOL2, UBXN8, METRNL, TRPT1, MAP2, NPHP4, GOLGA8T, RAB20, ZNF280C, NRCAM, PCDHGA12, DPCD, PLEKHA4, KCNG2, CDKN2B, SETBP1, ALCAM, TNS1, IRAK1BP1, HSPE1, LAMB3, CTSS, OLIG2, TMEM74B, TSEN15, MYO1B, PCP2, TAF4, NR4A3, VPS37D, BNIP3, IFI16, ARL17A, GPATCH4, ISG15, MYCN, FAM43B, BPGM, PTTG1IP, RPS6KL1, SHFL, SDSL, CYCS, ADAMTS4, TINCR, HMGCS1, PGK1, L3HYPDH, PARP6, METAP1D, DCBLD2, ZER1, NPR3, FNDC10, HTR1B, GALNT15, GGA2, PLA2G4D, IL1A, MXRA8, CDKN2C, PMAIP1, PPIF, CD7, CBS, LRRC38, RNF113A, ADAMTS10, IRAK2, ARL6, CENATAC, NLRC5, EIF2S3B, DNAJC22, L3MBTL4, TTC9, NFKBIB, TYW3, APLP1, GPR4, CPAMD8, KISS1, DEGS2, GOLGA8N, EGR1, ASPHD2, SOX12, SLC2A1, HERC3, NEXMIF, NMB, ZDHHC9, SPMIP6, SLC7A5, POU4F1, SLC9A7, KLHL6, SESN2, ACOT7, KLHL3, SLC16A8, HMGA2, OBSCN, CSRP2, MAP4K2, DDIT3, IL23A, KISS1R, FOXH1, SERP2, HTN3, PSME1, RUNX3, MEGF6, LYPD1, HGFAC, PRR13, GLA, INTS7, PDPR, ENOX1, ADD2, PNPLA1, APOBEC3B, EPCAM, SCNN1D, MAMDC4, SLC25A23, CYP26B1, OMG, PPP1R3C, ARHGAP33, COXFA4L2, MR1, CYP46A1, PAQR7, TRIB3, TMEM62, SLC8A3, RASGRF1, SEC61G, PRELID3A, C20orf202, ETV7, CD74, TMEM8B, KCNJ12, DNAH12, CHRNA4, TSKU, SLC38A6, BMF, PAK3, FKBP14, CEP250, ARFGEF3, ACADVL, CXCR4, MAPK7, ISM2, SECTM1, KIF6, PREP, MYCL, EEF1AKMT2, TTLL3, KIAA0586, UBE2QL1, RND1, FHIP1B, ANGPTL6, LIMCH1, NME7, HOXB9, C1QTNF1, SLC26A2, DNM1, ABI3BP, PPARG, AK2, MAB21L2, JAK3, LGALS3BP, FABP3, PCDH10, NEURL1, ZNF154, ATP5MC1, APBA2, TUBE1, DDX60, BTN3A3, PTGS2, LRRC49, ABHD14A, KCNJ2, FBN3, RGN, HELZ, PEAR1, MPV17L2, SPRY1, ASB13, MTFR1, TNIP3, CPLX1, NOTUM, ATP8B3, LOXL4, RAPGEFL1, BCKDK, ACKR2, TRIML2, ZNF620, ADAM19, SPATA20, FN1, ZNF287, RBCK1, RASSF2, GNA14, NMI, RNF208, CDK2AP1, PRSS36, DISP2, BOC, FBXL16, PAK1IP1, TMEM41A, FOXO3, EPS8L2, ABTB3, PSMA3, C5orf63, STOML1, NIM1K, RNF144B, TMEM154, ASIC1, TICRR, LRP1, HSPA4L, RNF207, PARP9, ZNF470, SLC1A3, SP5, BMP8B, HLA-DQB1, MAPK13, IL33R, IDI1, GCH1, DPF3, THEM4, ZNF684, PGLYRP2, ABCC4, ATF1, SELENOI, SLC35E1, MRGBP, FAM169A, OAS1, CYP8B1, CPNE9, LHX5, MGAT3, AGAP5, TMEM178A, TNFSF4, IER5L, PSG4, TNFSF9, COX8A, CXCL9, GRAPL, SELENOM, DTX3L, SNTA1, FSD1, CAPN12, NOXA1, NUP210, SLC25A36, ZMAT1, WDR73, GLI2, EPHB3, KDF1, ITGB3BP, DDO, TNFRSF10D, GUK1, EEIG2, OTUD7A, ASL, CDK18, RIGI, DHRS13, GRM4, AHNAK, LRRC4B, EREG, SULT4A1, SAMTOR, MATN1, SLC22A14, C4orf33, SEMA4D, TRIM69, UBE2L6, BHLHE41, F12, SDK1, IQCN, PGM1, HOXA6, LRP2BP, CLIC2, BLZF1, THAP8, SNX33, LPXN, ASGR1, RGS4, PHLDA1, NEFH, PRTN3, HECW2, S1PR4, NLRP12, CCRL2, TLR6, ZBP1, EBF4, COMMD8, RNF227, DNAI3, ST7L, EGFR, PSTPIP1, RPL22L1, RPL26, SPAG4, PLOD2, PCDHB3, TRIM22, FBL, NCKIPSD, ZEB2, HIC2, ADAM21, HLX, DESI1, HK1, STARD4, WDR97, NEIL2, ABAT, H1-2, IFI44L, FHIP1A, PNPT1, CSPG5, NPIPA8, PPP2R5B, CHPF, CSNK1G1, CLDN7, RP2, MRI1, TMEM134, GPR17, MTAP, AGAP3, PARP14, DOP1A, EPB41L1, TLDC2, NT5DC2, THAP11, KIAA0513, RNF24, ACVR2B, SKA3, POU2F2, B4GALT6, OTUB2, SLC3A2, NEURL3, C4orf36, EMP3, ANKRD16, LEP, APAF1, ISOC2, CASKIN1, PIK3R3, SH2B2, OPN3, AGTPBP1, EMILIN2, FGFR3, DYNC2I1, MTHFD1L, EPB41L4B, HAGH, CCDC34, SH3GL3, GJA4, SLC6A8, PALM, ARRDC4, TLCD3A, TRIB2, BST2, KBTBD3, CPOX, SLC15A4, KCTD11, B4GAT1, FN3K, CDKN1B, GADD45A, PAIP2B, SERPIND1, COL9A3, BHMT2, MDM2, CENPL, DUOX2, SCAPER, TNNT1, BRCA2, CARD10, SACK1H, ARHGAP28, MPI, C3, DUSP2, VSIG10L, TALDO1, NTRK2, EFNA2, RPAP3, HSPA6, ADRA1D, CDKN1C, IFIH1, SEC31B, UNC119, SLC2A4RG, MEA1, NGEF, FGF5, PCK2, PKP1, ESYT2, FRAT1, SLC25A25, MMP10, SOCS1, CCL28, FADS6, CKLF, CA3, TNFSF13B, KIF26A, KRT7, AK4, POMGNT2, KRT81, ADAM8, CRYAB, ULK3, APOE, ARHGAP32, PLXNA3, MASTL, ILK, DENND1C, NFATC4, TLE2, UNC5A, UVSSA, CXCL11, MRGPRX3, MIPOL1, SLIRP, SCNN1B, ITGB4, PER3, DRC9, GTPBP2, CLDN3, STAT2, CBLN2, STBD1, FBXL5, CCN5, CAMK2N1, WSB1, ICAM2, NMU, C20orf96, WDR90, ZNF438, COL27A1, NDUFAF4, MARS1, ST3GAL5, ZBED3, RSAD2, PPP1R13L, BORCS7, ELF1, ZNF215, GDF15, MANBA, MKNK2, PCSK5, MYO15A, ZWILCH, COL4A6, GRK2, TUBA3D, RNASE4, TRIM9, RAB11FIP1, OSGIN1, FUT4, CENPN, IFITM1, AURKC, IFITM3, RCAN3, SULF2, FLT1, TIMM23B, TREX1, NRIP3, SYNPO, DGKE, RNF213, CYP26C1, LRATD1, PLA1A, ARL6IP4, TPI1, APOBEC3D, PLAAT4, TRIM14, LRRC75A, KLC3, ACAT2, ALOX15B, ZNF337, ANKRD37, HS6ST1, ZNF514, GARS1, MXI1, CDCA7L, DDX50, MSS51, IL10RA, ADAM12, RAB42, MT3, HK2, DPYSL3, ANO1, DIPK1A, CYFIP2, B4GALNT4, ZNF439, RTN4IP1, JAM2, AKR1C3, RPP40, TLCD4, RNLS, GPR155, SAMD9, GNG4, AP5Z1, RIMOC1, CARNS1, ZFYVE9, SMTNL1, KCNN2, TBC1D10C, THAP2, PGD, ARMCX1, CBX8, DNAJA1, EGLN3, LRRTM2, SLC75A1, BOLA2B, TRMT10A, PTER, FUCA1, FAM110C, RNF150, GYS1, NREP, ADAMTSL2, RRP12, IGF1R, HYAL3, ZNF469, TMEM278, MPL, GPI, CXADR, CSPG4, RTL8C, OMA1, MMP21, CYP2J2, RPS26, FAM13C, APOBEC3G, CELSR3, DHODH, CECR2, RRAGA, COL5A1, ROM1, IGF2BP3, SORBS3, TRANK1, THSD4, GPRASP3, HERC6, HS3ST1, DRC3, ANG, SIRT3, ADAMTS9, ZRANB3, ADISSP, SLC43A2, INSR, PRRT3, CPA4, SMAP2, PCDH12, NCR3LG1, HEY2, SH2D5, PCOLCE, CYP26A1, XRCC2, GREM1, AMPD3, LGALSL, BCL2L10, TNFSF18, ADORA2B, RAB3A, AGO2, CFD, GBP3, RBPJ, RAB5IF, COX6A1, CTSC, ATP5MG, FBXO2, TRIM62, CHRM4, ZNF668, GPR37, SOCS3, CTH, LNPK, CRLF1, CHSY1, SIPA1L2, PSD, HSPA12B, ANKZF1, BNIP3L, SOBP, ZSWIM5, SLC2A5, ADRB1, ABCA2, CAMKK1, HOXA13, FAM153A, PHF10, DISC1, UBE3D, MISP3, CCDC9B, CCDC70, IL4I1, STC2, PAICS, ZNF883, LAP3, CRYBG3, SLC2A9, LOX, PDXP, APOBEC3C, HAPLN3, ZNF853, TPBGL, IMMP2L, PRSS53, MSX1, DIPK1B, ADM, HTRA3, TNFSF10, MYPN, ROR1, DKK1, PNMA8B, NFATC2, STARD5, ASB9, PKP3, ALMS1, TRIM65, PTPRF, ASF1A, AADAT, SLCO2A1, RIOK3, FZD1, CRPPA, PHACTR1, TMEM191C, INHA, NIBAN3, DEPP1, OAS3, PIP5KL1, TCF15, NAALADL2, ETV3L, IFIT5, PML, USP18, SPTBN4, CNIH2, RPS6KA5, ADK, TSC22D3, SAT1, ACTR1B, SP140L, EIF4EBP1, TPMT, SSBP4, RTKN, DDN, PID1, ISLR2, MOV10, ARG2, EFNA3, NACAD, CH25H, GPT2, SNAPC3, CLTCL1, SQSTM1, RAB33A, ADGRB2, SPX, ERMP1, GEM, ZNF697, TMEM92, CCZ1B, PDK1, VASN, PIAS2, WDR5B, PSMA5, BAIAP2L2, PIWIL4, HR, RCOR1, RTL8B, RALGDS, JAK2, CGREF1, AKR1C4, EFEMP2, PUS7, NIBAN1, FOXF1, NNAT, PRRG4, GTPBP1, JMJD6, SH3KBP1, TCAF2, ZAP70, HDAC3, GARNL3, POLA2, KCNH6, MAP3K21, SYT15, TFEC, GSTT2, MYEOV, IFIT3, NAA80, CA9, PPP1R3G, NEBL, ADAMTS20, ANO7, ENOX2, FARSB, GAREM2, SYDE1, LRAT, CACNA1H, GYG1, FIBCD1, FSCN2, MROH7, FBXO41, BLOC1S1, PDK4, SLC16A5, ZNF79, FBLN2, PTPRK, CLEC7A, SUN2, VKORC1, CPEB4, FAM219A, CCDC184, TDRD7, PLEKHF1, PITX2, FGFRL1, CILK1, EBF1, CARMIL2, RNF187, PRMT3, RCOR2, CTTNBP2, ARL10, TRMT11, CACNA1I, SPEG, CGAS, MUC1, B3GNT4, GPC2, LIG4, CDON, CSNK1E, LHX6, PFKP, BAK1, FAM216A, SLC27A3, C3AR1, RPL26L1, STOX2, PARP10, PEX11A, MOB3C, ABCA9, GOLGA8A, CBX2, TMEM238, NHSL3, DIPK2A, PPFIA4, CLMN, IGFBP2, GBP5, NPM3, KCND3, NUFIP1, NR2F6, LGALS9, PCSK1N, CDC42BPG, ZNF292, TMEM45A, ALDOA, OLFML2A, HES6, ZNF404, NR2F2, LANCL3, NR1D1, ULBP1, DPY19L2, ELAPOR1, DMTN, CDHR3, BEND4, MIXL1, NIPAL1, RAB39B, RCCD1, FOXN3, PIH1D1, TXK, ERAP2, SBK1, MAMDC2, SLC7A11, ACBD5, LPL, CNTNAP3B, VWA5B2, MIIP, TRIM38, NPHP3, LACTB2, GLRX2, KIAA1549, ADM2, RASD2, SULT2B1, INA, TRIM36, KDM2B, CALHM5, PLEKHA2, AOX1, ITGA8, MTR, GART, LMTK1, KCNAB2, APOL6, CRIP2, PLIN1, PAQR3, DDX21, VWCE, ADARB2, GCA, SAP30, GAL3ST3, IMPG1, ERO1A, IFIT1, PYGL, TMEM145, FBXO6, NT5C3A, ADCK1, UAP1L1, SLC8A2, XYLT2, PATL2, PCDH17, SCN3B, NXT2, GABRD, KLB, HOXA5, ETV1, ANKRD55, ZFP69B, RASD1, OBSL1, AKR1B10, LONP1, PTPRD, TAF4B, DDX10, SLC25A28, PSTPIP2, MLPH, TBX15, PGAM1, NCF2, NR1D2, ATP10A, PDE2A, ARK2C, SLC1A1, HSPB8, GUCA1A, ADRA2C, KLF2, IL18BP, PARP15, ADAT3, MARCHF9, GLIPR1, DUSP10, PHGDH, NQO1, TBC1D8B, S1PR2, MLKL, SYNPO2, PHLDA2, SEMA3B, F2RL2, IARS2, CDCP1, EGLN1, BAIAP2, SLC9C1, CARS1, DDR2, LRRK2, LURAP1L, SNCB, RAB3IL1, TCEA3, GPRC5C, EPN3, ELOVL6, CMTR1, PPFIA3, TMEM121B, FAM234B, GDPD3, CRACD, ANP32A, GIMAP2, CLDN12, WHAMM, TRAF5, FER1L6, DHX58, SPDYA, GTF2IRD2, ARLN, TMEM47, TRPS1, GUCY1A1, ZNF480, KIF25, TMEM132B, CCNG2, SNX10, SCN4B, CCDC171, SP100, AKR1C2, OASL, SPOCK2, CA12, ANKRD35, FZD7, NYAP1, DRD4, PPP1R3E, IFI6, TRAFD1, ZNF667, CYP11A1, CADM3, SCLT1, RCAN2, APC2, ST8SIA6, WNT9A, ANPEP, TARS3, BEND5, SMIM10, BICDL2, RGMB, MMRN2, MT1M, SEC14L5, LTBP2, GRSF1, CFAP44, GLRX, VEPH1, LIN7B, GPRC5A, APOL4, SPDYE5, NAGS, XK, LY6K, PDE9A, COPZ2, PARP12, STAMBPL1, ANKRD13B, NEIL1, BCAN, PHF19, POTEI, TMEM64, MYORG, JMY, TTC39A, KRABD4, MYO15B, MAPT, ZNF662, CAMK4, SOAT1, CMPK2, AJM1, FLT4, RGS11, PLEKHH1, KCTD15, CNNM3, ROPN1L, KIAA1755, PIP4P2, ABHD3, ATP6V1C2, EPOR, GZMM, CIART, FGR, CLDN9, MGST1, ATF5, MOXD1, PGM5, GPR146, MNMIP1, TNFSF15, TBC1D20, IFI27, MPP2, KRT19, CACNB4, IL15RA, PTP4A3, CACNB3, PRCD, TCFL5, ZFYVE28, TFR2, TXNL4B, SCUBE3, CFAP96, DAGLA, ZNF618, GYG2, CPEB3, ZC4H2, HIF3A, NPAS1, PODXL2, ACP7, UBE2O, BAG2, ZXDC, ESPN, PPM1K, IGSF9B, IL13RA2, CEP85L, ALDOC, HMGA1, PPL, CHD1L, ATG9A, MME, FBXL14, MT1X, FAM162B, BCL6, G6PD, YPEL1, RHPN2, EEF1A2, TXNRD1, SFXN3, C6orf132, SLC16A11, ITGA2B, LDB1, PDCD1LG2, C2orf92, GLDC, ESYT3, LPIN3, OSCAR, RAP1GAP, PCDH9, GMPR, MMP24, HOXD1, MBD5, C2orf72, IMP3, HYI, KRT15, DNAJB2, BATF2, ACP6, SLC30A10, RSPH9, BCOR, ENO1, OSBPL5, PGP, PRR5L, PACC1, IGFBP5, MOSPD3, RASGRP3, IFI44, TMEM107, RASA4B, ZNF267, CFAP410, PTPRN, GBE1, QTMAN, INTS12, MYH14, PPIL1, CADM1, C8orf58, SLC22A13, TBX1, TTLL7, TYMP, NRROS, ERH, ASCL2, STEAP2, TET1, RCN3, PLEKHA7, CLDN20, MPP3, SULT1A1, CREG2, ZBTB16, GRIN3B, OXSR1, ENOSF1, H1-0, TENT5C, IRF2, SLC16A9, INSYN2A, NCEH1, IRF7, LRP2, C3orf18, SDCBP2, PTPRM, HCFC1R1, NDRG1, CNNM1, SLC4A8, UBASH3B, FNDC5, TWIST2, DNHD1, XBP1, SPINT1, PDK3, PKM, ZNF385C, SCAMP5, CDIN1, FAM220A, CHST10, RNASET2, PRKCZ, LAG3, STAT1, CHRNA1, BAIAP3, EMC9, GPNMB, STS, PBDC1, KCNS1, PDZD4, SSTR1, NLRX1, TMEM53, FBXO30, KLK10, MDFI, CCDC194, SEC14L4, NOL3, GOLGA8R, GTF2IRD2B, RTN4R, SLC9A9, DDHD2, PRR29, RAB6B, PRR5, CXCL10, UPK1A, KDM7A, WNT7B, RBM20, PRPH, MELTF, SORBS1, SERGEF, GOLGA8M, TMCC3, TRIM25, OCIAD2, TLE4, MNT, SPEF2, TG, HSD11B1L, S100A10, DORIP1, CCDC169, METTL4, ZNF70, CAP2, TC2N, RUNX1T1, BARX1, SRC, SLFN5, TSNARE1, TRMT1L, WDR54, LRRIQ1, APOLD1, PSME2, SERPING1, MORN4, LY6E, CHAC1, AMIGO1, MAP3K6, ASNS, PTPRU, GALNT12, RHD, ADSS1, NUDT11, MBOAT2, HBA1, MAST1, ZNF395, HSPA8, C1R, SDC1, LRRC59, ARHGAP45, CCDC85C, MVP, ACAP1, NAXE, ST8SIA5, ANKRD53, CHADL, P2RY11, CCIN, EGR2, COX16, MLH3, GPT, FOXO6, PJVK, GIMAP7, GCNT2, NEFM, GPX8, ZNFX1, CERS1, PLCH2, SDAD1, RAB23, SAMD10, SCN3A, NFATC1, F8, JMJD7-PLA2G4B, CCDC142, ABRACL, GALNT3, FAM162A, ETV5, COA6, MAP2K1, PLAAT1, LDHA, CSRNP1, TANK, MFSD2A, N4BP3, CDK19, GNAT1, ASXL3, SLC47A1, LMNTD2, GOT1, DOK3, CLPP, SMARCD3, GABRP, CAMK1D, JAKMIP3, PDE3A, NDUFA9, KITLG, BRICD5, PDZD2, B3GNT2, ACAP3, TMEM217, FAM156B, GCLM, GJD4, ZBTB25, CELSR1, JAG2, HAND1, HIF1A, GREB1, CARD11, ALDH18A1, CARMIL3, KRABD3, MX2, CDK20, TMEM229B, NUMBL, ZIC2, IFNB1, GAPDH, PFKFB3, PLEKHA8, SOX8, DNMT3B, HKDC1, CTSW, KIAA1549L, TMEM240, DPYD, SLC39A8, RPS6KC1, KIAA1958, KCNC3, PANX2, LIF, THAP1, SLC26A5, TRIM21, CCDC74B, MAP6D1, ABCB1, H3C4, IL31RA, PFN2, HMOX1
Column: pwac062_suppl_supplementary_table_s5.xlsx-sg-HIF1A_vs_sg-GAL4-Differentially_Expressed_Genes_DEGs_of_OE-HIF1A_vs_OE-GAL4_Veh_in_Bulk_RNA-seq_Data
Caption: in the HIF-1 signaling pathway, blood vessel development, and regulation of angiogenesis (Fig. 5C–E; **Table S5**)  Click here for additional data file

Paper: PMC10246722 (part 1 of 3)
